Paper: PMC8301468
Source: Rummagene, which extracts columns of genes from supplementary tables. Genes are given as human symbols even where the study used another organism, and not in the table's order.

Column: biomedicines-09-00743.nxml--Unnamed_0
Caption: alpha diversity of the esophageal microbiome depending on the phenotype of the tumor stroma (**Table 3**)  Analysis of α-diversity depending on the phenotype of the inflammatory infiltrateLowCD68CD163CD206PU.1PD-L1iNOSCD3CD8FOXP3
Genes (7): CD8A CD163 SPI1 CD274 MRC1 CD68 FOXP3
